Paper: PMC10030784 (part 7 of 8)
Gene lists read by software from the paper's tables and supplementary files (Rummagene). Names were converted to human gene symbols, whatever the organism studied; row order is not kept.

Column: 41598_2023_31797_MOESM13_ESM.xls-Table_S12-Unnamed_27
Caption: from SLC8A2, which were targeted to 3710 miR targets (Supplementary Fig. S4, Supplementary Table **S12**)  Supplementary Table S12
Genes (687): EEA1, RIMOC1, EFHD2, STARD3NL, AKAP6, SAMD12, PLEKHG7, CDIN1, CPEB1, RTL9, SLC66A1, GIPC1, ISLR, DHX57, COL14A1, DLST, ZPLD1, COL1A1, INO80D, CHUK, DUSP4, ZCCHC3, CRTAP, DPYSL3, SLC25A32, RSPO2, ZNF697, SWT1, PIGA, CPED1, SLC30A4, RTCA, ONECUT3, GK5, SLC30A6, TNFRSF1B, ZNF451, SURF4, TRIM17, LMLN, NGF, GPR26, COL4A5, SLC8A2, TECPR2, FOXP2, ZBTB8B, KCTD21, SEC14L1, CLP1, STEAP3, ZBTB16, CCSAP, CCNJ, HS2ST1, ACSL6, BCAP29, ICMT, POGZ, PLXNC1, PLXND1, EPHA4, ATXN7L3B, PHACTR2, FZD4, UHRF2, ARL6IP6, NME6, SMARCAD1, TMEM41A, CACNB4, CEBPD, LMX1A, GAS7, PANX2, ELOVL4, XRN1, SLC30A1, IQCB1, MTUS1, GNG5, SLC25A24, SLC20A1, SPRYD4, PLPP6, ZNF583, MARS2, RGS16, HOOK1, SYT2, RCN1, CYP46A1, PPARGC1B, RBMS1, FZD3, NSMCE2, ZBTB5, RIOK3, ZC3HAV1L, ST3GAL1, SLC25A4, P4HA2, YTHDF3, GHR, BACH1, TBX5, E2F2, ELF4, PCGF3, AEN, ACER2, ATPAF1, LIMD1, PRDM5, CLDN12, COIL, CHRD, KLF9, YBX2, KDM3A, SLC16A10, P2RX1, BACE2, PCTP, XKR8, UFM1, PCDH20, STOX2, KLHL23, INPP5A, EPHA3, PEX11B, LDB1, RASL10B, RGS17, CYB561D1, BMP5, MIOS, NKD1, YPEL2, IKBKE, KLK10, TMOD2, STIMATE, PBX1, SH2B3, EGLN2, GREB1L, COL1A2, GTF2I, PDGFB, PARM1, EIF4G2, RNF44, DNAAF9, VPS26B, LRATD2, ADAM15, GALNT2, DPH1, MYCBP, OSBPL3, GABRA6, LIPT2, EDN1, TNFSF9, PRR18, TMEM65, PRPF38B, PRMT2IP, CASP5, TMEM234, TMEM121B, GEMIN7, IGF2BP3, ABCC10, XKR7, SLC25A27, GALC, MYORG, MAP4K3, MAP3K13, RNF7, CERT1, ZBTB26, MGA, RNFT1, ZBTB39, GLRX, BIN3, LCOR, CASP3, HOXC11, IGLON5, IGF2BP1, BEND4, THRSP, COL4A6, WNT9B, ERGIC1, HBEGF, CFL2, SPINDOC, AGO3, RNF20, KCNC2, BTBD9, ARRDC4, PARD6B, ITSN1, CDC42SE1, DCUN1D2, ABCB9, ZNF879, SLC52A3, SULF2, IMPG2, PDE12, CCNY, BCL2L1, CALM1, ADIPOR2, IRS2, DDX19A, IGF2BP2, CSRNP3, CCDC71L, ATOSB, SLC9A9, ZNF784, AMT, APBA1, ZNF202, SLC6A15, ZNF341, E2F6, NEXMIF, RDH10, DUSP9, MEF2D, ZNF516, CYP19A1, DPH3, BZW1, ACP3, CCL3L3, ETV3, THAP9, BLOC1S6, HMGA1, SOCS4, LIN28A, NME4, ARL5A, SNAP23, CDCA8, UGCG, HIC1, GCNT4, DTX2, ZNF391, GPATCH3, NRAS, TGFBR1, RAG1, BSND, SEMA4C, PLEKHO1, LPGAT1, WNT9A, NKIRAS2, ATP8B4, PKN2, MOB4, MXD1, RICTOR, PXT1, GYG2, USP21, ANGPTL2, TNIK, SMC1A, PMAIP1, DPP3, FNIP2, LUC7L3, BRWD3, SECISBP2L, CCL3, PITPNM3, INTS6L, RUFY3, PIAS4, DYRK1A, RORC, DLGAP4, PBX3, ZNF641, ELP1, CEMIP2, RBFOX2, LBR, SREK1IP1, BCL7A, ULK2, TSC1, SLC4A4, MARCHF9, PIGU, LSM11, LIPH, FRMD4B, HOXD1, XK, APPBP2, C19orf47, VSTM5, ZNF774, WARS2, GPAT4, TGFBR3, TMEM255A, ADAMTS8, NUMBL, GOLGA4, ARID3B, STRBP, UBE2G2, AP1S1, CPA4, RFX6, ATXN7L3, PPP3CA, ITGB8, DCAF15, SENP5, STX17, MMP11, TGDS, GDPD1, CTNS, CACNG4, YOD1, TSPAN18, HDX, MFAP3L, RAB11FIP4, EDEM3, AHCTF1, CCL3L1, TP53, TMC7, CERCAM, ADRB3, LBH, ASPNAT, AKAP19, PLEKHA8, RDX, TEAD3, KREMEN1, CPD, SEC31B, ZNF710, NR6A1, ETNK2, ARHGEF38, PLEKHH1, PCDH19, SPIRE1, PDHB, CHRNA7, SMCR8, FAS, DUSP16, DIAPH2, ASAP1, MDM4, DUSP22, KLHL31, CRCT1, NXT2, LRIG3, SALL4, ARHGEF15, MYO1F, LRRC20, SKIL, SLC35D2, PLD3, MYCN, LGR4, SIRAL2, GXYLT1, S100A8, PTAFR, ARHGEF7, PRKAA2, SLC12A9, RUNX1T1, POTEM, TRIM41, PSORS1C2, AGO4, HAND1, PRRX1, LIN28B, COL9A3, ZFYVE26, CRY2, PALM3, WNK3, LOXL4, CDC34, SLC60A1, SOCS1, NEK9, CPEB2, PAPPA, GOLGA7, GALNT15, SYT1, TTC31, TMEM26, DDX19B, CBL, LYVE1, PRKAB2, PKIA, SRGAP3, FKRP, GALNT1, NAA20, ABCC5, CLASP2, GRID2IP, TMPRSS2, SNN, IGDCC3, COL27A1, ZNF473, GPR156, STX3, CTPS1, TXLNA, NHLRC3, CPSF4, ICOS, TBKBP1, FAM43A, NOVA1, CDKN1A, SEC16B, ITGB3, MED28, PTPRU, COL24A1, ARL4D, MDFI, PGRMC1, TARBP2, EEF2K, LIMD2, SLC5A9, SKIDA1, ZNF10, STK40, CACFD1, PTAR1, ARHGAP20, GATM, TRANK1, TLNRD1, CDC25A, ZNF689, SLC1A4, RAMAC, ARK2C, ZNF512B, KCNJ3, IL10, CDV3, DTX4, CCDC144A, CTDSPL2, ADRB1, ERCC4, KLHDC8B, SYNCRIP, MAP3K1, THRA, POLR2D, SALL3, SMIM3, RALB, ZNF70, CRK, ESPL1, UNC5A, OSMR, PLA2G15, HABP4, SLC6A1, GPR132, SLC6A5, KPNA5, IL13, AMOT, POTEG, PALD1, ACVR1C, VASH2, KPNA4, WASL, BEGAIN, NID2, GPR157, HMGA2, AMER3, UTRN, GAN, IGF1R, CNTRL, GSG1L, ARG2, PBX2, RADIL, USP38, RASGRP1, SP8, FBXO30, IGDCC4, GPCPD1, SBK1, DAPK1, PDPR, FNDC3A, ABHD17C, ANKRD46, PI4K2B, RAB15, ALKBH1, RB1, SLC5A6, HECTD2, PXDN, SOX13, DNAJB9, VGLL3, TMEM143, AGO1, KCNJ11, GRPEL2, BLOC1S5, ZC3H10, NUP155, PPP1R16B, DKK3, HOXB1, TSPEAR, E2F5, KCNQ4, GPR61, USP6, KCTD10, ARID3A, LIMK2, ZC3H3, SCD, APBB3, FAM135A, ADRB2, C3orf52, SCYL3, COL15A1, KIAA1958, SLC16A9, C8orf58, FASLG, FNIP1, CDH22, CD86, HTR1E, CAPN3, TSC22D2, ZNF275, B3GNT7, SENP2, CBX2, CCR7, HOXA1, TAB2, MAPK6, DENND6A, RAB40C, VSNL1, NDST2, CD200R1, MLLT10, HAS2, CHSY3, TTLL4, KLHL13, BTF3L4, RALGPS1, ADAMTS5, MED8, GNAL, SOST, DMP1, MEIS2, VAV3, RRM2, PRKAR2A, IDH2, KCNC1, ATP2A2, THBS1, ENTREP2, PPP2R2A, GDF6, FIGN, RPUSD2, OSTF1, MBTPS2, HK2, CCNF, DUSP1, NRK, RRP1B, GPR63, DDI2, SUCLG2, TRIM71, SCN4B, TRABD, LRIG2, NEFM, COL4A2, KCTD16, FAM222B, DPF2, BZW2, HLF, BTG2, NPEPL1, TRIB1, KCTD17, STAB2, SNX30, SLC25A18, MED6, CANT1, NEK3, CADM2, CEP135, HIC2, IGSF1, PLA2G3, POU6F2, HSPE1-MOB4, GPR137, CHD7, USP44, BCAT1, GABPA, LRRC8B, CCL7, ARHGAP28, GNPTAB, NIPAL4, AIFM1, EMB, POLR3D, MIEF1, ZNF200, GALE, SLC2A12, PRSS22, CCNJL, SMUG1, TIMM17B, PXMP4, TMPPE, MAP3K2, YY1, SPRED3

Column: 41598_2023_31797_MOESM6_ESM.xls-Table_S5-Table_S5_DGs_across_binary_subgroups
Caption: the estimated proportion of T cells, and 508 in the LLQ-AMS score (Supplementary Table **S5**)  Supplementary Table S5
Genes (355): GP6, TSPAN33, SLC22A15, CTSA, FRMD4B, PTGS1, ACTA2, CPT1B, RP2, SLC25A2, PIP4P2, EGF, CCDC74A, OR8K3, PANX1, LCK, FBP1, DCAF8L2, VSIG4, TST, CD36, RUBCNL, TRIM72, KCTD20, ESAM, SLC35D2, MYCT1, OSM, GZMM, CIAO2A, EME2, CCNB2, LCN2, ZNF276, PF4V1, ST3GAL6, ABHD17A, LIPH, NRGN, MYLK, TAX1BP3, RPL31, TTC7B, RDH11, FAH, CD226, LANCL3, PTPN13, ZFAND1, NCOA4, FGD4, RAB32, DMTN, ODC1, ARHGAP21, SNRPB, CD8B, LIPN, SDCBP, EMC3, RAB31, GATM, MERTK, PGRMC1, TCL1A, GCOM1, ARHGAP6, SLC40A1, RHOBTB1, PKHD1L1, FAM81B, PSD3, GUCY1B1, OR51G2, KRT73, PBLD, XK, BMP6, SCFD2, CLC, GABARAPL2, JUP, CTSW, CMTM6, SELP, TLR6, CLCN3, OR6T1, ADAMTS10, PCYT1B, CPNE8, BANK1, OR1D5, GNG11, GCA, BCL11B, TUBA8, IMPA2, BEX3, USP17L3, ARG2, EFHC2, GK, CD180, RHD, RGS6, ATG4C, CDC14B, CARD11, PARD3, MYO15B, CCR2, UQCRHL, ANKRD28, LAMTOR1, SLC24A3, S100Z, SERPINE1, MCEMP1, FLT3LG, ANKRD50, ARHGAP18, AP4S1, LIMS4, MOB1B, SH2D2A, MGLL, MPP1, WDFY3, ST7, CORO1C, PYGL, LLGL2, MCUR1, ANO6, GSTO1, SMOX, MANBA, RAB4A, VCL, SORCS3, CALD1, SPX, ST14, LONRF1, OSBPL5, SAA2, STON2, NAAA, MAPK14, LHFPL2, GLYATL2, AZI2, FPR3, MEA1, XPNPEP1, LYPLAL1, PARVB, EFCAB13, ARHGAP29, TXNL4B, SKIC2, NR4A2, AMD1, TMEM91, ADIPOR1, OPHN1, DAPK1, ZNF385D, MFSD1, ERBB2, PRKG1, CLIC4, TLR2, KIAA1671, ANK1, NLRC5, ENKUR, ACSL1, LRRC8D, OR56A3, SIGIRR, PBX1, PRKAR2B, VIL1, FCGBP, SAMSN1, ADAM9, LTBP1, PACSIN2, KLHL33, MILR1, HEMGN, SH3TC2, YWHAH, SERPINE2, TJP2, LIMS1, LEPR, FLT3, IDO1, PTCH1, ARK2C, FHL1, DAB2, TM6SF1, CYP21A2, MCTP1, CALU, PRTFDC1, PAWR, PHF5A, RSU1, GCSAML, DPY19L1, HGD, PRAMEF10, ENTPD1, MFAP3L, SESTD1, THOC3, STRIP2, MTURN, RALB, ARHGAP32, RGS18, TLR1, PIK3CB, OR4M2, CAV2, DAAM1, HPR, FNBP1L, TMEM259, NCKAP1, RIT1, LRRC8B, FCRLA, GMPR, CD8A, SPRY2, GPR82, CDK2AP1, TLR7, AQP10, RIOK3, TCAF1, ALOX12, PRUNE1, TEX9, NEXN, CLEC5A, RAB11A, TMEM106C, TSPAN9, GFI1B, RASGRP3, LY86, SPRED1, P2RX1, DNM3, ASAP2, SIAE, GNAQ, CCPG1, GPD2, TCN2, ABCC4, ZNF552, OR52B4, ASAH2B, GUCY1A1, ARL15, GLA, VAMP2, TMEM258, DAPP1, DSE, KCTD3, TRIB2, SPATS2, CLEC1B, RNASE6, PF4, IL13RA1, MEIS1, ACTR10, WDR11, KLHL5, IRAK3, ARMC3, CTNNAL1, ACSL4, CCR6, SNCA, CTTN, PLA2G6, TFPI, SBK1, SYTL4, KRTAP4-4, PDLIM1, CDHR3, ENDOD1, P2RY12, TPM1, PVALB, VAV2, FGF7, SLC6A4, SNN, GFI1, PRDX6, OR52N1, OXTR, CLEC7A, PDE3A, SAV1, SERF1B, MMRN1, ZCCHC17, MS4A3, RGL2, GP1BB, RAD9A, CFAP44, ABCC3, ACER2, PLOD2, CNST, TCN1, ATP6V0A1, ZNF223, TOM1L1, OR2W3, KRT72, VEPH1, SLFN14, LRP12, PLA2G10, RHCE, SLC22A16, CABP5, CYP27A1, HLA-DOB, PTK2, PLA2G4A, MFSD2B, TNFSF4, STEAP1B, IGF2BP3, REPS2, ST3GAL3, YBX3, PLA2G12A

Column: 41598_2023_31797_MOESM6_ESM.xls-Table_S5-Unnamed_6
Caption: the estimated proportion of T cells, and 508 in the LLQ-AMS score (Supplementary Table **S5**)  Supplementary Table S5
Genes (341): COMMD1, NDST1, MORF4L2, CYP4F22, SRP54, KIF11, ACAT1, SLC25A4, TSR1, DNAJB11, EIF5AL1, IGF1R, PSME2, GLB1L2, CLC, RAVER2, BACH2, MEGF9, PHPT1, TENT5C, ANKRD28, CCDC32, SMC4, CXCL8, EBP, KLF7, OXNAD1, MSC, KCNE1, PSMA3, SEC61A1, GTF3C6, GRIK4, FAM177B, CTSL, TLR6, APOBEC3B, VCP, CIP2A, LDLRAP1, CD72, OLFM2, KPNA2, S100A9, CD22, PLGLB2, SUB1, FBRS, MGST2, NDUFAB1, NCAPH, TNFSF8, ZNF717, NDUFS1, CERS5, CLEC10A, MAL, CCDC85C, LMAN2, EBNA1BP2, ECT2, IGF1, ALYREF, UXT, RPN1, SLC39A7, TIMELESS, ERLEC1, TIGIT, TSHR, ESPL1, LPAR1, PLAAT2, CIT, NR4A1, PCCB, ZCCHC14, SPAG5, JCHAIN, NANS, ABHD5, NOMO2, TPD52, NFE2, ZNF382, OR2T34, COX6C, BHLHA15, UBE2J1, QDPR, KNL1, VOPP1, XBP1, NUDT5, TMEM258, POLE2, APOO, CAV1, TMEM220, KIF2C, SEC11C, SH3RF1, PDE8B, MME, ARHGAP11A, HYCC1, ZNF540, SEL1L, NUGGC, ZNF135, SRP68, IBTK, CDC25A, MAML3, DENND5B, SPATS2, PARM1, HDC, OR1D5, CCR7, CTSH, SMARCD3, LAMP5, MTHFD1, FASTKD1, PRDX1, PSMB6, PLAAT3, OR4K2, LEF1, ETFA, UQCRHL, SEL1L3, SLC1A4, SLC7A1, RRP36, PADI2, SEC13, AQP9, CDK1, DNAJC3, TPST1, BCL2, FICD, MICU3, ATP6V1D, ZNF493, SCFD1, MANF, PLIN2, SSR3, ARFGAP3, MYBL2, PBK, IRS2, BUB1B, MZB1, RNF157, FKBP6, RNF122, NUF2, IDH2, UAP1, HBG2, AGK, FPR3, GLDC, ALDH18A1, PLEKHA7, TMPRSS11E, RASGRF2, DPM1, OR52H1, ZBTB16, EIF3K, CTNNAL1, SHMT2, SH3PXD2B, CREB3, RAD51, HEMK2, SYNM, SMC2, PDCL3, MIXL1, OR5B21, SELENOI, TFRC, TMEM176B, PARPBP, SLC16A10, GM2A, RRBP1, HYOU1, MAD2L1, RPP21, RACGAP1, HNRNPA3, STT3A, PRKCA, CIAO2A, CENPE, ALG14, ZNF609, DUSP5, CRISPLD2, PXMP2, XKRX, SLC38A11, MAML2, CD1D, LRRC59, AMIGO1, CPA3, GANAB, PDIA6, FAM117B, AURKA, PSMA6, HSPA13, RPN2, CD38, CSF3R, CEP128, METTL21A, SLAMF7, SERTAD2, FAS, EMC7, STOML2, EFL1, AFDN, NFIA, SOCS1, RRM2, SLC4A10, CCNC, MRPL49, ZNF391, SLC35B1, ITM2C, UBR7, PER2, APOBEC3G, WDR46, BAK1, VPREB3, ZNF154, TRABD2A, SLFN11, IDE, AFG2B, DYSF, EZH2, CD248, PDIA4, CXCR5, BLMH, CARMIL1, CEACAM8, KIF18A, CD7, SHCBP1, PTPRK, ZWILCH, TXNDC11, PRPS2, FXYD6, ADA, MS4A3, OR2T27, LMAN1, NT5E, SLC25A53, SURF4, CLN8, GALNT1, LRRN3, AKR1A1, SLC38A5, ZNF516, SEMA3C, SLC2A5, CYP2S1, MET, CYCS, TMTC1, EIF2AK3, MTHFD2, PYROXD1, CEP170, PLK1, HSPA5, CDCA5, NT5DC2, TYMS, PPP1R17, MYO1D, CCDC18, CD93, SLC7A8, NRCAM, PLBD1, ZNF571, RBP7, CZIB, PDIA5, SNRPB, NIPSNAP3A, COX6A1, SAR1B, GINS2, EPS8, NUCB1, ZXDB, HSP90B1, COX7A2, NUDCD2, DENND1B, GMNN, FANCI, GPRC5D, LDHB, CREB5, RETREG1, ELL2, DHRS9, B4GALT3, FEN1, PRDX4, SEC24D, TMEM176A, OASL, P4HB, GGH, STS, MAN1A1, MLXIP, IFI35, DCPS, EMC3

Column: 41598_2023_31797_MOESM6_ESM.xls-Table_S5-Unnamed_11
Caption: the estimated proportion of T cells, and 508 in the LLQ-AMS score (Supplementary Table **S5**)  Supplementary Table S5
Genes (700): PMAIP1, S100A8, CD36, OTUD6B, LONRF1, TAS1R1, PRDM1, CLEC10A, CNST, ROBO1, OR2A42, FUNDC2, TNRC6C, CD180, PRKX, STRBP, PSAT1, DUX4, UBE2S, OR10G2, GPD2, NDUFB2, MAPK6, GH1, ACKR4, GNAZ, SSBP2, DDIT4, KYNU, RAD17, UBXN10, DCTN6, DUSP9, CYP4Z1, ANKRD28, CPQ, HINT3, ZFYVE16, CPPED1, GSTT1, EXOSC3, LYRM2, ZNF117, SERPINB8, DMPK, NEDD8, ADAM12, UTY, ARL15, OR2T4, MINPP1, SCPEP1, APLP2, SLC44A5, CR2, FAM81B, AHSP, RPAP3, ARHGAP32, GCOM1, SH2D2A, CCR8, FAM131C, EFNB3, PDE12, AGPS, PROKR1, REPS2, HOOK3, MIS18BP1, CCL4, HAT1, CTSW, KIF23, COX7B, DPCD, ACSS2, IGSF6, HP, MTM1, FAM153A, ARID3B, RSU1, ZNF552, ABCD3, ANKRD50, TMEM242, CCDC66, IFT74, PF4V1, SIRPB2, PRKAR2B, FAH, IFIT1B, SAMSN1, NEIL1, VSIG4, NEXN, RMI1, MEIS3, ACSL4, OSBPL8, ETF1, CD86, SRP54, ATF4, GRIK4, HEBP1, SPMIP8, GLYATL2, ADAT1, ZFX, CLNS1A, KDM5D, TMEM258, CPVL, RPS4Y1, CCDC170, PACSIN2, DUSP2, NCF2, CYFIP1, MKKS, KRT83, PBLD, ACTA2, OGFRL1, CA2, PYGL, CDC42EP3, DCPH1, USP8, CCPG1, GNG3, ERBB2, STX12, ZCCHC17, CEACAM8, OR56A4, COPB2, SYPL1, MRPS35, KRTAP4-4, CLEC17A, ZNF267, EPB42, METTL15, NPHS1, NSMCE1, MC5R, RAB13, RAB32, SUMO1, IMMP1L, EPB41L2, CD8B, PLAUR, PRLR, CXCR4, HGD, RHOBTB1, ATG4C, FNIP1, KLK5, MBD3L5, SHTN1, CD69, GAPT, SIGIRR, GPR158, PRDX3, VAMP2, UQCRHL, CAPZA2, SLC61A1, GLRA3, MCUR1, TRPV5, FCN2, C1D, CA5B, WDR41, ZNF479, BARD1, MPV17L, CD14, SCD5, MSANTD3, SLC22A16, CLEC5A, CYB5R4, SFRP1, TCEAL3, PRTFDC1, THEM5, NCOA4, SNCAIP, KCTD20, AMFR, CGRRF1, ISCA1, ZNF385D, CENPQ, F8A2, SLC35A5, BCL9L, EXOSC8, EFCAB13, KIAA1328, GBE1, CDCA7L, GPR15, SDK2, CRYBG3, COPS2, GASK1B, KLHL33, ANKRD46, PSMD9, DDX3X, ALYREF, IDH3A, KRTAP10-1, FOLR3, FAM9C, PSD3, PCDH20, RNF185, RFC2, DSEL, SETD7, ZFP57, PYCARD, RTN1, SPTSSB, DAAM1, CDA, AQP12B, IL13RA1, MT2A, G0S2, TLR7, CMTM6, IRS2, EMC3, MNDA, FADS1, NBN, EIF1AY, PRSS35, HBB, SERF1B, TRMT61B, ASAH1, RAE1, NUP93, MILR1, SWAP70, LRRC14B, DEGS1, SPA17, KRCC1, CCR10, ZRSR2, CRIPTO3, OR52N5, PLA2G12A, MBD4, LDHB, YWHAH, FOXK1, HIBADH, NAT8, ALAS2, JAML, CD33, TUBB1, SLC40A1, AHR, VAV2, PPBP, SPATS2, CORO1C, HAUS1, ATP6V1D, FOXRED2, CREG1, KNSTRN, MRPL15, MORC1, KRTAP19-7, GSTO1, PCDH15, MAGEA3, VCX3B, POC1B-GALNT4, ST3GAL3, CSN3, NME8, SLC25A40, RP2, CUL2, GCA, PARG, MRPL16, USP27X, HMBS, CNGA1, VWC2L, TLR2, INF2, SMU1, ABCC4, NIPSNAP2, APIP, ARHGEF5, MEA1, SAV1, PALM3, CD151, PACRG, PDK1, TSPOAP1, BRCC3, CYP21A2, DNAAF11, HNRNPR, CYBB, ARSB, SGK3, ANTXR2, FBH1, TTC33, GK, HLA-DOB, CTAG2, PUDP, BCL11B, APOLD1, CST9L, TMEM60, TSHZ3, PDCL3, CA6, LY86, MINDY1, OCRL, F13A1, HMGCLL1, GPR82, ARHGAP18, PPL, HSD17B3, DDX3Y, ZFAND1, KRT72, PROCR, DNAL1, RNASE6, SCP2, SLC14A1, KLK11, PLCH2, MOB1B, MTHFD1, ZNF860, PNPLA8, OR4B1, B3GNT5, GET1, LYPLAL1, ADAMTS1, SUSD2, CTSH, FBXL5, SCYL2, INHBE, SLC26A2, ACTR10, OBP2A, CALU, KCNJ11, BCL2, SERPINB3, ALOX12, MRPL44, PIGW, RIN2, SLC7A8, SPARC, LDOC1, FAM47E, GABARAPL2, MAP3K7CL, KIF27, UBL4A, RBX1, PSG9, DPPA3, HYCC1, LCN8, TNFSF4, LYZL2, ARMC3, TCN2, TSGA10, CIAO2A, COLQ, MCU, HHIPL1, PPIL6, MGME1, TNFSF9, POTEC, PGRMC1, RDH11, CFAP44, MRGPRX3, ERCC8, ITGB3, TAF1B, MFAP4, OSBPL11, SNRPB, MS4A2, KIF2A, ZNF845, IFNL2, RIOK2, CARD11, OR6A2, SLFN11, TNFSF13B, TFEC, RPS13, COPS4, SH3BGRL2, NLRP3, KCNV2, GLYCTK, GNAO1, ATP6V1C1, CTNNA1, CD8A, CCDC88A, PDE6C, CALHM6, KCTD3, EVI2A, SLC4A1, CCNB2, ANPEP, GNA15, CSAG1, IL1RN, ATP6V1A, IREB2, OR8B12, LY75-CD302, PRDX4, DNAJC10, ANK3, AQP8, FCGBP, EXOC5, C1QTNF9, JUP, IER2, POLR3F, GAGE1, HPRT1, TLR10, VCL, BLTP3B, SCFD1, SPIC, RSPRY1, GFI1B, PCDHB8, LIN7A, MMD, C1QA, SLC36A4, TIMM8A, CCNC, RAB11A, ZFY, DDIAS, ZNF257, PRSS33, NGDN, IGF2BP3, SBK1, ABHD17A, SLC71A2, GATM, TSPO, PRAMEF10, USP9Y, KDM5C, TIFA, SMIM15, OR1S1, MACC1, SULT1A2, XRCC4, OR4K1, CRB3, SELENBP1, SSX2B, TM6SF1, IDO1, PEA15, OR13C8, OAT, EXOC6B, TRIM40, OR6C70, PXN, GLIPR1, ATP6V1B2, TMEM229A, NUDT2, PLCL1, OR52N1, SPANXA1, LRRCC1, KLK1, OR9K2, CLEC4D, TSPAN9, ACER3, OR52B4, KRT81, FERMT3, SCD, CRCP, S100A12, PLA2G6, PGLYRP2, CEACAM16, OR52E8, SESTD1, RGS18, ZBTB16, ACOT9, EPX, MGST1, GJB7, SOWAHC, CA1, GPX1, MS4A6A, TMEM92, HLA-DOA, TAF1A, ADAM9, F5, SLC22A5, RNF130, GLA, OR56A3, OBP2B, OR51I1, PPP1R12A, CD1C, FBXO17, RNASET2, LAMTOR5, MCTP1, GRAP2, OR10H4, ZFP30, UBXN2A, ZNF518A, SNX10, TYW1, EGF, LLGL2, DCK, LGALSL, TST, OR2A2, TSHZ2, POC5, PLA2G4A, RIOK1, VAMP7, NOB1, ITPRID2, GLB1L, HSDL2, TMPRSS3, WDR43, TMEM247, TTC21B, GPR18, PLA2G7, OR1B1, IFT57, FGL2, AGER, DNAJB14, CSPP1, CABP5, BEND2, WDR11, HPR, EGR1, TRERF1, HLA-DRB5, GPR180, RPS4Y2, RANBP6, CHMP2B, CR1L, ACOT7, TMTC1, RNASE3, AFAP1, PIGX, RFESD, LRCH2, PER1, UQCRH, ST14, MPC2, TMEM207, KDM6A, RGS20, MCCD1, ZNF566, NAIP, PPM1N, DAPK1, SDHD, PRCP, IMPA2, ALG5, VWA5A, PSMA6, ATOH8, DPY19L3, DAPP1, NUDT11, HBD, OR51A4, GZMM, ABT1, HKDC1, NLGN4Y, SLC6A16, TLR1, OPN3, ETFRF1, HBA2, NAAA, ARHGAP29, STEAP4, TOM1L1, PIK3CB, GJA1, HLA-DQB1, FMO5, PTGER2, PARVB, FANCL, OR6T1, ENTPD1, CIP2A, CD7, ZNF639, OR52E2, CHD1L, RFPL4A, HAUS6, ZWILCH, TNFAIP3, PARD3, RUBCNL, PVRIG, DDT, PRDX6, MMP8, AP1S2, FPR3, MERTK, SERPINB1, OR5H15, RBPMS2, CTNNAL1, UBR7, ARK2C, ENKUR, OR8K3, HEMGN, CCT5, OR2A7, SDR42E1, DSC1

Column: 41598_2023_31797_MOESM6_ESM.xls-Table_S5-Unnamed_16
Caption: the estimated proportion of T cells, and 508 in the LLQ-AMS score (Supplementary Table **S5**)  Supplementary Table S5
Genes (992): CDKN1C, MAP3K7CL, CTSZ, DCLRE1A, MTERF4, PTCH1, KYNU, CPLX3, BCAS1, KCTD20, LPCAT2, OPN3, PDIA6, APBB1, RBBP4, LIMS1, MEIS1, CHRNA2, ZNF649, ITGA2, EGF, IDO1, OPHN1, ANK1, ABHD5, SERINC5, DUSP16, ANXA4, QPCT, CMTM6, LGALS3, TMEM40, CNDP2, RAD54B, UBXN2A, SH3BGRL2, ALDH1A1, STARD9, PLXDC2, LIMS4, ARHGAP6, HCK, ZNF385D, ZNF441, TTC7B, IRF1, RNASE6, MCUR1, FAM86B1, ACSL1, FKBP6, DSE, IL2RB, CCR2, TSPAN33, HGF, SLC6A4, SURF1, TGFB1I1, NCF2, CAMK4, MGMT, PTPRM, PVALB, AKR1C2, CTSL, RGS18, CXCR4, CST1, XXYLT1, ATP1B1, MAPRE3, SUPT3H, CCDC141, PSTPIP2, CYFIP1, CASP5, GZMA, OR2AK2, ANGPT1, PXMP2, TMEM91, HBE1, LEPR, SESTD1, DRC7, ICAM4, CEP85L, FCER2, TGFBR3, PTTG2, ACRBP, RUFY1, DYSF, BNC2, THNSL1, EBLN2, LONRF3, EHD3, GPR171, TGIF2LX, PFN4, PTGS1, RP2, SPARC, ADGRE3, FKBP1A, TCAF1, ZNF683, TMEM242, KLHL3, PLA2G7, PDE3A, ALDH2, LDAF1, EMC3, VNN1, XAGE5, SPEF2, CAMK1, PRTFDC1, KIF3A, ITGA2B, GPRASP1, ZNF185, ST6GALNAC5, RHD, S100P, FHL1, BEND2, PHF5A, MCEMP1, VAV1, HSBP1, KAT6B, SIAE, TEN1, APOBEC3H, TMTC1, MSANTD3, TNFSF13B, S100A9, NPC1L1, OR52E2, TRIM40, MAL, PIK3AP1, MEST, SLC22A15, LGALS12, ARG2, ADGRE1, SDC3, LILRA5, FOSB, RAPGEF6, EMILIN2, TSPAN9, USP13, GUCY1A1, FAH, CENPU, SMAD1, IGF2BP3, PDSS1, TMEM255A, DENND3, RXRA, E2F1, CASP3, GP1BA, TM6SF1, CTSW, SBK1, MAP1A, LHFPL2, GNAZ, ILK, ABCC3, LTA, RSAD2, TSFM, IFT38, SLC24A3, SLC25A53, CCPG1, ADHFE1, PRR11, KIF13A, ST3GAL6, RRAS, MOB1B, ZNF839, DYNC1I2, ACTN1, MPP1, STEAP4, NOMO2, PF4, FBN2, SLAMF8, RNF11, TCL1A, ATP6V0A1, RTBDN, FNBP1L, TPD52L2, ANKRD50, ITGB3, ACSL4, HASPIN, GRN, PIK3IP1, CTSB, CHCHD4, ZNF256, CARD6, CTC1, RAB11A, SYTL4, LAMTOR1, ANO6, JMY, ZCCHC18, WDFY3, TENT5C, LST1, SIRPB2, SUMO4, P2RX1, PAGR1, LGALS9, FOS, NFAM1, GNG11, GFI1B, GFI1, PSMB6, OR2T35, SLC2A9, F5, IL13RA1, PLEKHO1, CA6, RORC, ADAP2, LMO7, RAD21L1, UBE2D1, CD8A, RAB27B, OR6F1, GSTO1, TIGD1, SECTM1, TBXA2R, TUBB4B, TGM2, LMNB1, BST1, PTPN12, PATJ, LRRK2, ITGB5, CHI3L2, VIL1, ESAM, MEGF9, PMP22, TAS2R4, CASK, GCNT4, MPIG6B, GRAMD4, SAV1, GCSAML, SDHAF4, SLC4A4, METRNL, KRTAP1-4, ABCA1, GMPR, PGA3, APBA2, SEC13, HDAC3, F2R, DNM3, NELL2, OR52N5, INSIG1, TLR5, CRYGS, LIPH, KMO, LANCL3, RAB32, SCARB2, FCRLA, TNFSF8, GET3, RNF6, MRPL49, TSBP1, VAMP2, TOX, ARRDC3, SCPEP1, SPHK1, NLRP3, KLRC4-KLRK1, RPL31, CAV2, MRAS, MMD, CENPN, EPB41L3, CDK14, VCL, PIGF, ST14, PLA2G12A, SLC6A16, GTF2H2C_2, ITIH2, VCAN, HRH4, PLSCR1, MAFB, CHIT1, CD8B, MFAP3L, TMSB15B, CFAP44, MGLL, BTK, SPX, CA2, ODC1, MPL, DGKA, HKDC1, RIOK3, MBOAT2, IFIT3, LEF1, HOXB2, RRAGD, PLBD1, HERC5, OR5B21, GATA3, DLG5, LMAN2, WASF3, TBC1D8, RGS6, ADGRG5, SNCA, VARS2, TST, NAP1L1, MAN1A1, CLEC6A, CXCL16, ASAP2, CLEC1B, GP1BB, TXK, FAXDC2, RIT1, EFNA5, HAL, ZEB1, TIMD4, KIAA1671, RHOC, P2RY1, TLR8, CKS1B, SERPINE1, PDLIM1, MATK, TXN, ARRDC4, NLRP12, SLC7A8, OR56B4, MLKL, SCML4, CALD1, MAGEL2, OMG, FAM13A, HCAR3, RHOBTB1, PXDC1, CD9, SMIM15, VAV2, CLDN5, HSPA1B, FAM47E, RAB20, NCOA4, ZNF737, RORA, FAM81B, APIP, RTN3, VHL, CTDSPL, AP1S2, CMTM5, HNMT, KRT8, ITM2C, PEAR1, S100A12, CD180, GTPBP2, POTEG, IL7R, SATB1, NAGA, MAGEE2, BRCA1, MFSD1, AKAP5, LLGL2, HLA-DRA, TFDP2, ST7, KNOP1, TMEM106C, ACSM3, TUBA8, SDHB, LIPN, YBX3, EFHC2, KIR2DL4, ITPKB, TNFSF4, RNF130, ULK2, AVPI1, PAPSS2, FLVCR2, CDKN2A, CSF2RB, TBX20, HORMAD1, CCDC17, ACADS, ENKUR, IL1R2, CORO1C, ADGRG1, OR52R1, PIK3CB, ARHGAP18, IL23R, RNPC3, NRGN, BFSP1, CHD7, TAL1, LGALS3BP, CLEC10A, STAR, TLN1, POLR2J3, MYO1C, EGLN3, HNRNPAB, RCAN3, CD36, SDCBP, ZWINT, EEIG1, ADAM9, CCR8, ELOVL1, EEIG2, SLAMF6, MYL9, GPD2, CTTN, SLFN12L, LILRA1, HEBP1, CD69, LTA4H, PPP1R17, GHRL, STARD8, SERF1B, NDST1, LRRFIP1, GCSAM, F13A1, FGD4, PDHA2, ZNF571, DOCK9, VTCN1, HELB, PDE7A, NKG7, PADI2, ELOVL7, GSTM3, DAPK1, CFP, FAM199X, TMEM60, TRABD2A, IRAK3, TREML2, BACH2, MYO6, HSPA1A, GK, RTCB, CLEC5A, SLC40A1, LYZL2, DAZ4, SELP, IFIT1, PARD3, OAT, PIMREG, PDGFA, HPSE, EFCAB13, MYOF, LGALS7B, PANX1, NFKBIE, PADI4, UQCRH, RBBP8, SLC35B4, CRYZ, PRDX6, DEFA1B, IKBKG, BLVRA, MMRN1, SLC39A1, MPZL2, XRCC2, PDE3B, IL38, SIDT1, SLC1A5, NEXN, LILRA2, TIMELESS, KCTD3, TRMT11, PYGL, TMEM229A, S100A7, NTSR1, YWHAH, FAM32A, PF4V1, THBS1, NFATC2, DPY19L4, KLRC4, RALB, ARHGEF12, ZNF681, ATP2B4, DSC1, PARP9, ATP6V1B2, STON2, VMO1, CD151, KCNE3, CGB1, MNDA, PLEKHO2, OR4C13, NCKAP1, TPX2, CST7, OAS1, PTK2, SLC22A5, FAM110B, ZNF322, JAM3, USF1, SMOX, MYADM, DUSP1, PPBP, FANCL, NUGGC, CFAP161, RBBP9, KCTD12, IL13, MAML2, YIF1B, DAB2, VAMP1, KIF19, ABCD2, CXCL5, CTSA, METAP1D, CCR1, ST8SIA6, ARID5B, MDGA1, OR2L2, LYPLAL1, ZNF827, PLIN3, RASGEF1A, XK, CD2, CLIC4, SEC14L5, SPDYE5, KLRB1, ZNF610, DUSP5, NPAT, CIP2A, APOBEC3D, TNFSF15, PLA2G4A, APOLD1, DPP4, SEMA3C, PDPR, SOD2, PCED1B, INPP4B, ITK, RGS9, IFI44L, GCA, HSF5, PURG, CNP, GPR156, TFEC, GNB4, CCR4, ALOX12, SGMS2, ASF1B, CKB, PDZK1IP1, AQP10, SMIM3, TLR4, RAB8A, OR2W3, KCNMB3, GSTA4, PYHIN1, DDIAS, TCL1B, MYBL1, SCML1, FMO5, RDH11, MSC, TAX1BP3, GSN, PDE8B, BMPR1A, CALHM5, LGALSL, AKAP6, LTBP1, HMOX1, TM4SF19, NFIB, CD93, ACSF2, KLF7, WDR41, COTL1, MUC1, TIFAB, NT5E, TESC, OR2F1, NLRP2, WLS, MAN1C1, ZMAT1, CYP27A1, JAKMIP1, KLRF1, NFE2, GCLC, CTRB2, RUNX2, AURKA, ARHGAP21, DEFB119, SACS, PPP2R2B, SKAP1, CDC7, KRTAP2-1, PLAAT3, HK2, SMIM5, CDC14B, PTGS2, NAA16, PROS1, SAMD3, PILRA, XPNPEP1, KIF5C, MCTP1, STXBP4, GAPT, CPM, MYLK, SIGLEC6, ACOT1, GNAQ, CATSPERB, OGFR, GTF3C6, PRKAR2B, LIG4, FSTL1, OR2J3, MCM2, KLRD1, SOWAHC, SUSD1, PEPD, MTLN, SPICE1, MTX3, IL18, EPB41L5, GLA, HACD4, ERAP2, ST6GALNAC4, UCK1, ARPC1B, ITGA6, ANKRD22, LILRB1, APP, SERPINB2, PLAUR, LRRC25, FCN1, HGD, HSPA5, IGF1R, CD86, UQCRHL, TDRP, OR2L8, RMI1, GIPC3, NEURL1, ABCC4, NUCB1, MRPL28, CYP1B1, OFD1, MERTK, KLRG1, FRMD4B, DAPP1, EOMES, CKAP2, PLEK, KLHL5, LY6G5C, DMTN, SYTL2, ACAT1, ACSS2, PRB1, CABP5, CAVIN2, IFIT2, LY6G6F, B3GAT1, ENDOD1, IL1RN, PDE5A, FCRL6, CYB561, LGALS4, TLCD4, CLTRN, MTHFD2, GTSF1, AGBL2, TAF13, NLRC4, BMP6, RASGRF2, CEBPB, ATF5, GUCY1B1, TUBB1, PSME2, PDGFD, LONRF1, MTURN, KIF3C, GRHPR, FBP1, P2RY12, S100Z, CHMP6, PCTP, GP6, SLC60A1, PEA15, EGR1, VDR, INHBE, SHISAL2A, TMEM63C, TREML1, TLR6, CD1C, HEMK2, CALML4, BLVRB, PARVB, SEC61A2, CDK2AP1, RPIA, CD163, MAP1B, AQP9, PKHD1L1, CDHR3, SEPTIN3, ZNF682, PDCL, P2RY2, CRISPLD2, CLN8, CSF1R, RAB31, ARL17B, MYC, FCGR3A, AKR1C1, PGRMC1, RRAGC, TMEM45B, ADPRH, CAPZA2, ACSS1, ZDHHC6, CCL28, LYPD2, SCYL2, PDIA5, THAP3, TESPA1, JAKMIP2, LRP12, PCYT1B, OSBPL5, MEA1, FBXL22, PDZD4, ABHD17A, PGAM4, APLP2, ADI1, DUSP3, DBI, CENPI, ZNF154, PIK3R3, ZNF578, CFD, RBP7, STRIP2, FPR1, AGAP1, JAML, PGD, GP9, FES, PYGB, TSEN2, SIGLEC10, XKRX, KIF27, SULF2, MED12L, BCS1L, DPY19L1, ACTA2, LILRB2, LYN, LYZL1, MROH6, TMEM167A, SRXN1, ZNF841, PNISR, MFSD2B, GNA15, E2F8, HEATR9, ZFP3, CLEC4A, VANGL1, NR3C2, PBX1, FAM131C, FCGR2A, PIP4P2, CLMN, NEDD8, SDC4, AKTIP, PKP4, SLC24A4, TMED6, CCDC14, SLC37A2, TDRD9, VEPH1, MRPS35, CORO1B, PATL2, ATP7B, TCN2, CLIC2, CLU, CDC14A, ABLIM3, ERP27, MOSPD2, PCSK6, LRRC59, MTFR1L, SNN, ATXN7L1, ZNF804A, SLFN14, OXNAD1, TBX21, IDH1, JCHAIN, PACSIN2, HSPB1, SLC38A5, ATG3, VSIG1, TJP2, NR4A2, VIPR1, PLOD2, OR2AE1, NAT9, AGO1, LRP1, CACNG6, TFPI, ADD2, THEMIS, HYCC1, KIAA0513, TIMP1, KCNJ2, IFI44, TPM1

Column: 41598_2023_31797_MOESM6_ESM.xls-Table_S5-Unnamed_21
Caption: the estimated proportion of T cells, and 508 in the LLQ-AMS score (Supplementary Table **S5**)  Supplementary Table S5
Genes (516): WNT5A, IFNA17, CACNG5, OR7G3, ENO4, ZC2HC1A, RHCG, OR2M7, IFNAR1, KLF10, HMGN3, IGF1, KCNE4, MMEL1, QPCT, TMEM218, NAT9, RPL31, G6PC2, OR52E6, NLRP6, CALHM1, MS4A2, KRT7, PRAMEF5, VANGL1, CA5B, TTC33, NTSR2, PAK5, HYAL4, STRBP, RPP21, OR13F1, NEMP1, CHCHD5, WFS1, KCNA5, DMRTC2, DEFA1B, PPP4R2, ITPKC, SCN3A, VSIG1, MEF2A, TSC22D3, ZNF143, STEAP4, CRIPTO3, CHRNB4, LY6G5C, ZSCAN21, TMPRSS11D, TNIP3, SERINC3, ACD, S100A8, TMEM95, PCDHB2, SLC25A43, LEKR1, FAM20C, KCTD15, GABRR3, AHSP, PCDH9, OR9Q2, OR10G8, NXPH3, OR6M1, FAM90A7, PHLDA1, OPN5, UCP2, CD101, DCAKD, DHDDS, BMPR1A, SLCO4C1, TNFSF8, PIWIL2, CCDC144A, ACTL7A, TTC39A, TANGO2, DAZ4, POLN, SPIB, KNG1, CAV3, OR11H1, HTR1F, ATP9A, CXCR1, IFNAR2, NIBAN2, LMNB1, DEFB126, HELZ2, IRX1, CHAF1B, OR52J3, FAM221B, PNMA8A, ZNF770, IL6, DDX51, DPY19L1, PLIN2, TBL3, ARL4A, SPAG7, MAGED2, DPP4, CCR1, ABCG1, PUS10, ENO2, PSMD2, POR, CERS5, OR8H2, CCL2, UCP1, SH2D3A, FGA, GTF2H1, CDC23, ZDHHC1, MAGED1, ZC3H11A, SFT2D3, VTCN1, CALHM4, OR5M8, SYT5, PLEK2, ZNF713, POSTN, DEFB128, RRH, SLC7A8, SHROOM4, SSC4D, OR10G9, ZNF417, INTS7, PADI4, CSTF2, CHL1, TAS1R2, DLX3, HHEX, ZCCHC17, CCDC74A, B3GAT1, OR4C13, TMPRSS11E, CARD18, ICOSLG, SLC66A3, APOLD1, GRK4, CALCB, SPATA33, ANKRD28, TYW2, REEP6, RSU1, SLC14A1, ZBTB5, CEACAM6, RD3, OR52I2, GRAMD4, MNDA, OR5AP2, CRISP3, TDRD3, RPS9, BLTP3A, PRDX2, NEUROD4, TIMP3, ANKRD22, ZNF404, TRIM49C, CST1, ZNF135, DIRAS2, POLR2J, SLC26A8, PDSS1, ZFAND1, DYNAP, MRGPRX3, DDX3Y, ADA, ZNF234, FCHO2, PRELID3B, LDOC1, SLC5A10, MRPL47, NLRP3, COL9A1, IQCE, MXRA7, PRAMEF4, RHEBL1, ZNF20, POU4F3, TMEM53, TFCP2, BBS4, LINGO4, CCDC54, NOD2, IFNG, SOAT1, PIAS2, EIF6, RNF34, GABRA2, HEY2, COX7B, AVPI1, OR6C3, WDR76, RFWD3, AQP8, AFDN, OR4S1, FOLR3, CYP4A22, SLAMF6, PRAP1, MLLT11, NLRP8, ACCS, PMPCA, ADGRL4, HAO2, EFL1, ACMSD, FZD4, CDK7, TMEM207, PTTG1IP, DNMT3L, RBP7, ZFX, SLC52A3, DYSF, CASP7, COX7A1, KIF13A, SDK2, MAL2, OR9A2, TMOD1, KY, NOS3, B4GALT4, ARHGEF5, TFEC, APOBEC4, ATP6V1E1, CUX2, DUSP1, MARVELD3, SLC15A5, SLC25A20, NEBL, MLKL, BCL2, RPL39L, SLC25A17, CFHR4, SEC61G, VCAM1, RELL1, CX3CR1, TPCN1, DSN1, SCD, PCDHB8, OR4L1, TCEAL2, VASN, CISH, DGUOK, GAGE13, S100A9, WSCD2, HNRNPH2, ITM2A, LRRC10, FMO1, PTPRB, ANO9, THEMIS2, ZBTB7C, CCDC47, OR6B2, DMAC2, TIAM2, NCOA2, P2RX3, NEDD9, SIGLEC10, KRTAP4-5, SDHAF4, SERPINA7, YIPF3, B3GNT9, SS18L1, JAZF1, VWC2L, SLC10A2, FAM114A2, CCDC149, WEE1, IL10, DENND1B, GLMP, DPY19L2, CLEC17A, GPR37, HOXA6, LRRC14B, SPRR2D, PPA1, CCR8, OR10K1, DDO, AMHR2, B3GNT5, ZNF410, ACOT7, PIWIL3, PAK2, CERS3, TMCC3, RAET1E, CCR7, PSAT1, SYNPR, IL4R, CLEC4A, OR2T27, MYF6, PPAT, SERTAD3, SNAPC2, NID2, PLEK, ANKRD6, ROBO1, ZNF709, KRTAP11-1, TDP1, INSC, FH, GARIN1A, ST8SIA6, HK3, OR5P3, CARD9, ZIC4, POLR1E, RBM22, PPFIBP1, SLC4A1, PGK2, ZNF528, L3MBTL3, CDK10, GSTT2, OR5M10, GRIN2B, MRPL36, CHGA, AMOT, ALG3, PGM1, ZFP1, TAFA1, OR2A12, CHI3L1, DPT, SMAGP, EPHA7, CAPG, DTX1, ZFAND6, ANKRD39, TGIF2LX, OR4F29, TRIM64B, OTUD1, BRCA2, CD72, LILRB4, LGALS13, TGFA, CAPNS2, PLGRKT, CRIP2, OR8K5, OR2T11, CYP3A7, PSKH2, CXCR4, OR7D2, APOBEC3C, KCNN4, CARMIL1, UPP1, GLRX2, ARPP21, RALGAPA1, COL8A1, ORMDL1, SOCS1, NEK11, SVEP1, TKTL2, SH2D1A, OR5D18, CCDC25, FLRT3, HS3ST3A1, PROM1, ZFY, GXYLT2, SLFN11, GLT8D2, NF1, TCL1A, LRTM3, DRD5, PPP1R3A, FES, SPACA3, BNC2, CFAP69, RFLNB, USP30, GHSR, TCF12, STAB1, ATOX1, MMP3, MX2, ZC3H6, PTGR3, PIM1, SYT10, TENM2, HRH2, CCL4L2, HAS2, VAV2, TDRD6, RBKS, PPP5C, MAP3K7CL, USP17L3, PRH1, PARP16, BFSP1, LPAR6, SEC11C, MYL1, KRT37, CBLL2, ALAS2, LINGO2, FAM219B, FCER2, LSM14B, OR1N2, OR4D10, MMP28, CFAP57, CIMAP1C, IFNA5, CATSPERB, DHRS4L2, CARMIL2, HLX, PNPLA4, DNPH1, ASCC1, ESPL1, TCEAL4, ZNF667, RTL1, SH3RF1, LRRC71, CD248, GK3, SHQ1, MAP2, CDHR3, SNX24, FADS2, ZPLD1, ARHGAP32, OR8H3, ZNF280B, OR4K2, GABRA4, DNAJC5G, TCEAL3
